Source: Rummagene, which extracts columns of genes from supplementary tables. Genes are given as human symbols even where the study used another organism, and not in the table's order.

Genes (481): A2M, ABCC4, ABHD17B, ACOT9, ACSL5, ACTN1, ACVR1B, ACVRL1, ADAM10, ADAM8, ADAM9, ADD3, ADM, ADO, ADPRS, ADSS2, AFF4, AGO2, AHR, AKIRIN2, ALDH1A1, ALDH2, ANKRD22, ANKRD28, ANKRD37, APOBEC3A, APPBP2, ARAP2, ARFGEF1, ARHGAP5, ARHGDIA, ARID1A, ARL4A, ARL6IP5, ARL8B, ARRDC4, ASNSD1, ATG3, ATP10D, ATP2A2, ATP6V1E1, ATXN2, AVIL, B4GALT5, BACH1, BAZ1A, BCL2A1, BCL2L1, BCLAF1, BIRC2, BIRC3, BNIP3, BTG2, BTK, C1QA, C1QB, C1R, C2, CALM1, CALML4, CALU, CAMK2G, CANX, CAPN2, CASP1, CASP6, CAT, CCL2, CCL20, CCL4L2, CCL5, CCL8, CCPG1, CCR1, CCR2, CCR5, CCR7, CD14, CD164, CD1D, CD24, CD244, CD33, CD37, CD40, CD55, CD59, CD68, CD80, CD82, CD83, CD86, CD8A, CDC25B, CDC5L, CFB, CFLAR, CHMP4A, CHUK, CHURC1, CLEC4A, CLEC4E, CLIC4, CLINT1, CLIP1, CNOT2, COPS5, CORO1C, CREB3L2, CRYZ, CSF3, CTCF, CTNND1, CTSF, CTSK, CX3CR1, CXCL1, CXCL10, CXCL2, CXCL3, CXCL6, CXCL8, CXCR4, CYB5A, CYFIP1, CYP27B1, DDX21, DEXI, DHRS3, DLC1, DLGAP5, DMXL2, DNAJB6, DOCK10, DPYSL2, DSTYK, DTWD1, EDN1, ELF2, ENTPD1, EREG, ERI1, ERO1A, ESCO1, ESRP2, ETFA, ETS2, EVI2B, EXOC5, EXOSC1, EZR, F3, FBXO21, FBXO33, FBXW2, FCAR, FCGR1A, FCGR2A, FCMR, FEM1C, FGL2, FKBP5, FLI1, FN1, FOS, FOSL2, FRA10AC1, FUNDC1, FYCO1, GAB3, GALNT1, GATA6, GBE1, GBP2, GBP5, GCLC, GCLM, GDE1, GFM2, GGA2, GK, GLCCI1, GLUD1, GNG2, GNPTAB, GNS, GOLGA7, GOT2, GPD2, GSDME, GTF2H1, GYG1, H2AC25, HERC3, HIBADH, HIF1A, HIPK3, HK2, HMGB1, HSPA1A, HSPA1B, HSPA4, HUS1, IARS1, ICA1, ICAM1, ICAM3, IDH1, IER3, IFI44L, IGF2, IKBIP, IL12A, IL15, IL16, IL18, IL1A, IL1B, IL1RN, IL2RA, IL2RB, IL4R, IL6, IL6R, IL6ST, IL7, INPP5F, IQGAP2, IRAK2, IRAK3, ITCH, ITGB7, JADE1, JAG1, KLF4, KLHDC2, KTN1, LFNG, LONRF1, LRP8, LRRC42, LRRC8D, LRRK2, LTA4H, LTV1, MAP3K5, MAP3K8, MAP4K3, MAP7D1, MAPK14, MAPK6, MARCHF7, MAT2B, MBTPS1, MCFD2, MCL1, MCMBP, MED13, MEF2A, MEF2C, METAP2, METTL18, MIDEAS, MIF, MINDY2, MKRN1, MMP19, MMP9, MORC2, MPV17L2, MRC1, MRPL11, MRPS25, MTCH2, MTHFD1L, MTHFD2, MTRES1, MXD1, MXD3, MXI1, MYADM, NAB1, NAMPT, NEK3, NFAT5, NFE2, NFE2L3, NFIL3, NFKB1, NFKBIA, NGRN, NINJ1, NMNAT1, NNT, NOCT, NPEPPS, NR3C1, NR4A3, NRP2, NRROS, NUB1, NXPE3, OGT, ORMDL2, OSBPL9, P4HA1, PADI2, PAG1, PAK1IP1, PARM1, PARP14, PARP8, PBDC1, PCYOX1, PEA15, PELI1, PFKFB3, PIP4P1, PITHD1, PKD1L3, PLAC8, PLAGL2, PLAU, PLAUR, PLCB2, PLK2, PLSCR1, PMAIP1, POLB, PPA1, PPIG, PPIP5K2, PPP1R15B, PRCC, PRKAR2B, PRNP, PRXL2C, PSTPIP1, PSTPIP2, PTGDS, PTGR1, PTGS2, PTPRJ, PTX3, PUM2, RAB27A, RAB38, RAB3IP, RAD50, RAE1, RANBP9, RAP1B, RB1CC1, RBL2, RDH14, REL, RGS1, RIC1, RIPK2, RIPOR2, RLF, RMP64, RNASE4, RNASE6, RNF19A, RPAP2, RPRD1A, RPUSD3, RSF1, RYBP, SAMD9, SAMSN1, SAV1, SC5D, SCP2, SELL, SEMA3C, SERPINB2, SGSH, SH2D3C, SH3GLB1, SKIL, SLAMF7, SLAMF8, SLC18A2, SLC39A8, SLC44A1, SLC66A3, SLC7A3, SLC7A5, SLCO4A1, SMARCA5, SMC3, SNAPC1, SNRK, SNRNP27, SNX27, SNX3, SOAT1, SOCS3, SOCS4, SORL1, SORT1, SOS2, SPP1, SPPL2A, SPRY1, SQSTM1, STARD8, STAT1, STK38, SYAP1, SYNE1, TAF7, TANK, THEM4, TIMP1, TIMP3, TIRAP, TLE1, TLR4, TLR6, TM6SF1, TMEM164, TMEM43, TMEM50B, TMEM70, TNFAIP2, TNFAIP3, TNFRSF18, TNFSF10, TNFSF13, TNFSF13B, TNFSF8, TNIP3, TOB1, TOB2, TPD52L2, TPI1, TRADD, TRAF1, TRAF3IP3, TRAK2, TREM2, TRMO, TSFM, TSPAN14, TTC4, TXN, TXNL1, TYROBP, U2AF1L4, UBAP1, UBE2D3, UBE2Q2, UBE4A, UBQLN2, UBR3, ULBP3, UMPS, UNG, UPRT, USP12, USP37, USP38, VEGFC, WTAP, XPO1, YTHDF2, YWHAB, ZBTB44, ZDHHC13, ZFAND2A, ZFP36L2, ZMYND8, ZNF148, ZNF281, ZNF354A, ZNF606, ZNF624, ZSCAN21
Column: 1471-2164-7-224-S2.xls-Sheet1-Unnamed_2
Caption: represented the same gene and therefore a total of 695 genes exhibited differential expression (**Additional file 2**)  Additional File 2List of clones exhibiting statistically significant differential expression during monocyte activation with IFN-γ and LPS. An excel file listing the 695 genes exhibiting differential expression during monocyte activation (≥ 2 fold, P < 0.01, FDRmax < 0.01). Fold increases and decreases are highlighted in orange and green respectively. Genes shown in bold are represented by more than one clone. The calculated P values and FDRmax values are included for the 2 analyses of the affect of time; Pre v Post, resting sample compared to activated samples; 2 hr v 16 hr, 2 hour values compared to 16 hour values  Click here for file

Genes (2161): A2M, ABCA1, ABCA10, ABCA6, ABCC2, ABCC4, ABCD3, ABCF1, ABHD17B, ABHD2, ABITRAM, ABO, ABRAXAS2, ACO1, ACOT9, ACOX1, ACSL1, ACSL5, ACTN1, ACTN2, ACTR10, ACTR3, ACTR8, ACVR1, ACVR1B, ACVRL1, ADAM10, ADAM17, ADAM8, ADAM9, ADD3, ADIRF, ADM, ADO, ADPRS, ADSS2, AFAP1, AFF1, AFF4, AFG1L, AGFG1, AGGF1, AGO2, AGO3, AGPAT1, AHCTF1, AHCYL1, AHI1, AHNAK, AHR, AKAP10, AKAP11, AKAP8, AKAP9, AKIRIN2, AKTIP, ALCAM, ALDH1A1, ALDH2, ALG13, ALG6, ALKBH3, ALPK1, ANG, ANGEL1, ANGPT2, ANGPTL1, ANKHD1, ANKMY2, ANKRA2, ANKRD12, ANKRD13A, ANKRD17, ANKRD22, ANKRD28, ANKRD37, ANKRD42, ANKRD44, ANO6, ANPEP, ANXA1, ANXA5, AOX1, AP1S2, AP2M1, AP3M1, AP4E1, AP5M1, APAF1, APBB2, APC, APEX1, APIP, APOBEC3A, APPBP2, ARAF, ARAP2, ARCN1, AREL1, ARF3, ARF4, ARFGEF1, ARHGAP12, ARHGAP15, ARHGAP18, ARHGAP21, ARHGAP5, ARHGDIA, ARHGEF6, ARID1A, ARID1B, ARID4B, ARID5B, ARIH1, ARK2N, ARL1, ARL4A, ARL4C, ARL5A, ARL6IP5, ARL8B, ARMC8, ARMCX3, ARPC1A, ARPP19, ARRDC3, ARRDC4, ASAP2, ASF1B, ASH1L, ASNSD1, ASXL2, ATAD1, ATG16L1, ATG3, ATG4A, ATP10D, ATP11B, ATP13A4, ATP1A1, ATP2A2, ATP2B1, ATP2C1, ATP6AP1, ATP6AP2, ATP6V0A2, ATP6V1D, ATP6V1E1, ATP8B1, ATRN, ATRX, ATXN10, ATXN2, ATXN7, AUH, AUTS2, AVIL, AVL9, AZI2, AZIN1, B3GALNT2, B4GALT1, B4GALT5, BACH1, BAD, BAG2, BAG6, BAK1, BAX, BAZ1A, BAZ2B, BCAP29, BCAR3, BCAT1, BCCIP, BCL2, BCL2A1, BCL2L1, BCL2L2, BCL3, BCLAF1, BCOR, BDH2, BECN1, BIRC2, BIRC3, BIRC5, BIRC6, BKGD, BLMH, BLOC1S6, BLTP1, BMAL1, BMP2K, BMP7, BMPR1A, BMS1, BNIP2, BNIP3, BORCS7, BPTF, BRCA1, BRCA2, BRD2, BRD9, BRIX1, BRPF3, BRWD1, BRWD3, BTAF1, BTBD1, BTBD10, BTG1, BTG2, BTK, BUB3, BZW1, C1QA, C1QB, C1QC, C1R, C2, C21orf91, C5AR1, C5AR2, C6orf163, CA2, CAAP1, CAB39, CABCOCO1, CACHD1, CACYBP, CALCOCO1, CALD1, CALM1, CALML4, CALU, CAMK2G, CAMKK2, CAMSAP2, CAND1, CANX, CAP1, CAPG, CAPN1, CAPN2, CAPN3, CAPRIN1, CAPRIN2, CAPZA1, CAPZA2, CAPZB, CARF, CARMIL1, CASD1, CASP1, CASP3, CASP4, CASP6, CASP7, CASP8, CAT, CAV1, CBX3, CCAR1, CCDC120, CCDC181, CCDC88A, CCDC90B, CCL11, CCL16, CCL2, CCL20, CCL4L2, CCL5, CCL8, CCN2, CCNA2, CCNB2, CCNDBP1, CCNF, CCNG1, CCNI, CCNL1, CCNT1, CCPG1, CCR1, CCR2, CCR3, CCR5, CCR7, CCR9, CCT2, CD14, CD163, CD164, CD1D, CD2, CD200, CD200R1, CD24, CD244, CD2AP, CD33, CD37, CD3G, CD4, CD40, CD40LG, CD44, CD47, CD52, CD53, CD55, CD58, CD59, CD63, CD68, CD69, CD74, CD80, CD82, CD83, CD84, CD86, CD8A, CD8B, CD9, CD93, CDAN1, CDC123, CDC25B, CDC27, CDC42BPG, CDC42SE1, CDC42SE2, CDC50A, CDC5L, CDC73, CDH10, CDIPT, CDK13, CDK2AP1, CDK4, CDK6, CDKL2, CDKN1B, CDKN2C, CDV3, CDYL, CEBPB, CEBPG, CEBPZ, CELF2, CEMIP2, CENPA, CENPE, CENPK, CEP104, CEP170, CEP350, CERS2, CETN2, CFB, CFLAR, CGGBP1, CHAMP1, CHCHD2, CHD1, CHD1L, CHD6, CHD9, CHEK1, CHMP2B, CHMP4A, CHMP5, CHORDC1, CHST11, CHSY1, CHUK, CHURC1, CIPC, CIRBP, CISH, CKS1B, CLASP1, CLASP2, CLCN3, CLEC4A, CLEC4E, CLIC1, CLIC4, CLINT1, CLIP1, CLNS1A, CLOCK, CLPX, CLTC, CMTM6, CNOT10, CNOT2, CNOT4, CNOT6, CNOT8, CNOT9, CNPPD1, CNPY2, CNTN3, CNTROB, COA7, COG3, COPA, COPG1, COPS2, COPS3, COPS4, COPS5, CORO1C, CORO2A, COX10, COX7A2L, CPD, CPE, CPEB2, CPEB4, CPNE1, CPOX, CPT1A, CR2, CRADD, CRBN, CREB1, CREB3L2, CREBBP, CREBZF, CREG1, CRLF3, CRLS1, CRYZ, CRYZL1, CS, CSE1L, CSF1, CSF1R, CSF2, CSF2RA, CSF2RB, CSF3, CSF3R, CSGALNACT2, CSNK1A1, CSNK2A1, CSTF3, CTCF, CTDSP2, CTNNA1, CTNNB1, CTNND1, CTR9, CTSD, CTSF, CTSH, CTSK, CTSS, CUL2, CUL4A, CUTC, CX3CL1, CX3CR1, CXADR, CXCL1, CXCL10, CXCL2, CXCL3, CXCL6, CXCL8, CXCR2, CXCR3, CXCR4, CXXC5, CXorf38, CYB5A, CYB5B, CYB5R4, CYBB, CYC1, CYFIP1, CYP27B1, CYTH1, CYTH3, DAP3, DAPK1, DAPP1, DBNDD2, DCAF11, DCK, DCP1A, DCP2, DCTN6, DCUN1D5, DDHD1, DDIT3, DDR2, DDX10, DDX17, DDX18, DDX20, DDX21, DDX42, DDX50, DDX52, DDX6, DECR1, DEFB1, DERA, DERL1, DEXI, DGKE, DGKH, DHRS3, DHTKD1, DHX15, DHX36, DHX40, DHX8, DHX9, DIAPH2, DIAPH3, DIP2A, DLC1, DLGAP5, DMAC2L, DMTF1, DMXL1, DMXL2, DNAJA4, DNAJB6, DNAJC10, DNAJC13, DNAJC16, DNAJC21, DNAJC8, DNM2, DNMT1, DOCK1, DOCK10, DOCK11, DOCK7, DOK1, DONSON, DOP1B, DPP4, DPYSL2, DR1, DROSHA, DSCC1, DSE, DSTYK, DTWD1, DUSP1, DUSP12, DUSP19, DUSP2, DUSP6, DYM, DYRK1A, EAF2, ECH1, ECHDC1, ECT2, EDN1, EDNRA, EDNRB, EED, EEF1E1, EEIG2, EFCAB14, EFNA1, EFNA3, EGR2, EHD4, EI24, EIF2AK3, EIF2AK4, EIF2S1, EIF2S2, EIF3D, EIF3L, EIF4E3, EIF4H, EIF5, EIF5B, EIF6, ELF1, ELF2, ELL3, ELOVL6, EMB, EMC2, EML4, ENG, ENPP2, ENTPD1, EPB41L2, EPC1, EPC2, EPG5, EPHA2, EPM2AIP1, EPSTI1, ERAP1, ERAP2, ERBIN, ERC1, ERCC3, ERCC6, EREG, ERG, ERG28, ERH, ERI1, ERN1, ERO1A, ERO1B, ERP44, ESCO1, ESD, ESF1, ESRP2, ESYT1, ETFA, ETS2, ETV3, ETV5, EVI2B, EXO1, EXOC3, EXOC4, EXOC5, EXOC8, EXOSC1, EXOSC8, EZR, F3, F8, FABP7, FADD, FAM114A2, FAM13B, FAM174A, FAM20B, FAM91A1, FAR1, FARS2, FAS, FASLG, FASTK, FBXL20, FBXO21, FBXO28, FBXO33, FBXW2, FBXW7, FCAR, FCER1A, FCER1G, FCER2, FCGR1A, FCGR2A, FCGR3B, FCHO2, FCHSD1, FCMR, FCRL1, FDPS, FEM1A, FEM1C, FER, FGD4, FGD6, FGL2, FH, FIP1L1, FKBP15, FKBP5, FLCN, FLI1, FLT3LG, FLT4, FLVCR1, FMNL2, FMR1, FN1, FOLR2, FOS, FOSL2, FOXJ3, FOXN2, FOXO1, FOXP1, FRA10AC1, FRG1, FRS2, FSAF1, FST, FUBP1, FUCA2, FUNDC1, FUT8, FYB1, FYCO1, FZD7, G0S2, G3BP1, GAB2, GAB3, GABPA, GADD45A, GALM, GALNT1, GALNT3, GALNT7, GATA6, GATB, GBA1, GBE1, GBP2, GBP5, GCLC, GCLM, GDE1, GDF1, GFM2, GFUS, GGA2, GGCT, GGNBP2, GIMAP4, GIT2, GK, GLCCI1, GLRX, GLS, GLUD1, GLYR1, GMPPB, GMPR2, GNAQ, GNAS, GNB5, GNE, GNG10, GNG2, GNL3, GNPDA1, GNPNAT1, GNPTAB, GNPTG, GNS, GOLGA1, GOLGA5, GOLGA7, GOLM2, GOPC, GOT2, GPALPP1, GPANK1, GPATCH8, GPBP1L1, GPD2, GPN3, GPR107, GPR137B, GPR155, GPR183, GPR82, GPRASP2, GRWD1, GSDME, GSK3B, GSKIP, GTF2F1, GTF2H1, GTF2I, GTF3C3, GUSB, GYG1, GZMH, H1-2, H2AC25, H2AZ2, HACD3, HADHA, HAGH, HAPSTR1, HAT1, HBS1L, HCFC2, HCLS1, HEATR1, HECTD1, HELB, HELZ, HERC1, HERC3, HERC4, HEXB, HIBADH, HIF1A, HIKESHI, HINT3, HIPK1, HIPK3, HIVEP2, HK2, HM13, HMGB1, HMGCR, HMGCS1, HNMT, HNRNPA3, HNRNPD, HNRNPH3, HNRNPLL, HNRNPM, HOXA9, HS2ST1, HSD17B12, HSF2, HSP90AB1, HSPA1A, HSPA1B, HSPA2, HSPA4, HSPD1, HSPH1, HTATSF1, HTR1B, HTR7, HUS1, IARS1, ICA1, ICAM1, ICAM3, IDH1, IER3, IFI44L, IFIT5, IFNA2, IFNAR1, IFNAR2, IFNB1, IFNG, IFNGR1, IFNGR2, IFT81, IGF1, IGF1R, IGF2, IGF2BP2, IGFBP5, IK, IKBIP, IKBKB, IKBKG, IKZF1, IKZF2, IKZF5, IL10, IL10RB, IL11RA, IL12A, IL12B, IL13, IL15, IL16, IL18, IL1A, IL1B, IL1RAP, IL1RN, IL2, IL23A, IL27RA, IL2RA, IL2RB, IL2RG, IL4, IL4R, IL6, IL6R, IL6ST, IL7, IMMP2L, IMMT, ING5, INHA, INIP, INO80, INPP4B, INPP5B, INPP5F, INSIG2, INSR, INTS10, INTS2, INTS5, INTS8, IPO5, IPO7, IPO8, IQGAP2, IRAK1, IRAK2, IRAK3, IRAK4, IRF1, IRF2, ISCA1, ITCH, ITGA3, ITGA4, ITGA5, ITGA6, ITGAL, ITGAM, ITGAV, ITGAX, ITGB1, ITGB2, ITGB3, ITGB5, ITGB6, ITGB7, ITGB8, ITPR1, JADE1, JAG1, JAK1, JAK2, JAK3, JARID2, JMJD1C, JUN, JUNB, KAT2B, KATNA1, KATNAL1, KATNAL2, KCTD6, KDM4C, KIAA0232, KIAA0319L, KIAA1191, KIAA2013, KIDINS220, KIF13B, KIF2A, KIF5B, KIN, KLF11, KLF12, KLF3, KLF4, KLHDC2, KLHL13, KLHL5, KLHL7, KLRB1, KMT2A, KMT2C, KMT2E, KMT5B, KRAS, KRR1, KTN1, KYAT1, L3MBTL3, LAMP1, LAMP2, LAMP3, LAMTOR3, LARGE1, LARP4B, LARP7, LAT2, LATS1, LEMD3, LFNG, LGALS1, LGALS4, LIAS, LIFR, LILRA2, LIN7C, LIN9, LINS1, LIPK, LMAN2, LNPEP, LONRF1, LPP, LRP1, LRP12, LRP6, LRP8, LRRC28, LRRC42, LRRC8D, LRRFIP1, LRRFIP2, LRRK2, LSM11, LSM3, LSM5, LTA4H, LTAP1, LTB, LTF, LTV1, LUZP1, LY75, LY86, LYAR, LYN, LYZ, M6PR, MAF, MAFB, MAGEB3, MAGEE2, MAGI3, MALT1, MAN1A1, MAN2A1, MANBA, MANEA, MAP1A, MAP1LC3B, MAP3K13, MAP3K20, MAP3K5, MAP3K7, MAP3K8, MAP4K3, MAP4K4, MAP4K5, MAP7D1, MAPK1, MAPK14, MAPK6, MAPK9, MAPKAP1, MARCHF5, MARCHF6, MARCHF7, MARCO, MARS2, MAST2, MAT2A, MAT2B, MATR3, MBD2, MBNL2, MBTPS1, MCC, MCFD2, MCL1, MCMBP, MCOLN3, MCTP1, MED1, MED13, MED17, MED29, MED8, MEF2A, MEF2C, MEST, METAP2, METTL13, METTL18, METTL5, METTL9, MGA, MGARP, MGAT2, MGAT5, MIDEAS, MIF, MINDY2, MIS12, MKLN1, MKRN1, MLLT11, MLXIP, MMGT1, MMP13, MMP14, MMP17, MMP19, MMP2, MMP9, MOB4, MORC2, MORC3, MPHOSPH9, MPLKIP, MPP1, MPP7, MPV17L2, MRC1, MRM2, MRPL11, MRPL15, MRPS10, MRPS25, MRPS35, MRRF, MRS2, MSH3, MSI2, MSL3, MSR1, MST1, MT2A, MTAP, MTCH2, MTCP1, MTERF3, MTF2, MTFR1, MTFR2, MTHFD1L, MTHFD2, MTMR12, MTMR6, MTO1, MTRES1, MTREX, MTRF1L, MTX3, MUS81, MX1, MXD1, MXD3, MXI1, MYADM, MYB, MYCBP2, MYD88, MYLIP, MYNN, MYO1F, MYO1G, MYO9A, N4BP2L1, NAA15, NAB1, NADK, NAMPT, NAP1L1, NBN, NCAPG2, NCBP1, NCF2, NCK1, NCOA3, NDE1, NDFIP2, NDRG1, NDST1, NDUFA2, NDUFA8, NDUFB5, NDUFS1, NEDD1, NEK3, NELFE, NEMF, NENF, NF2, NFAT5, NFE2, NFE2L2, NFE2L3, NFIL3, NFKB1, NFKB2, NFKBIA, NFXL1, NFYC, NGLY1, NGRN, NHLRC2, NIFK, NIN, NINJ1, NIPA1, NIPBL, NKAP, NKTR, NLK, NLRC3, NLRP3, NMD3, NME7, NMNAT1, NNT, NOCT, NOD1, NOD2, NOL11, NOS2, NPEPPS, NPLOC4, NPM1, NPTX2, NR3C1, NR4A3, NREP, NRP1, NRP2, NRROS, NSD1, NSD2, NSD3, NSL1, NSMCE4A, NSUN3, NSUN4, NT5C3A, NTAN1, NUB1, NUDT21, NUF2, NUFIP1, NUMB, NUP133, NUP153, NUP155, NUP214, NUP35, NUP58, NUP98, NUS1, NXPE3, NXT2, OBI1, OCIAD1, ODF2, OGA, OGT, OIP5, OPA1, ORMDL1, ORMDL2, OS9, OSBPL8, OSBPL9, OSM, OSTF1, OTUD4, OXR1, P2RX4, P4HA1, PABPC1, PADI2, PAG1, PAICS, PAIP1, PAK1, PAK1IP1, PALS1, PANK2, PAPOLA, PARG, PARK7, PARL, PARM1, PARN, PARP14, PARP8, PARS2, PAXBP1, PBDC1, PBK, PBRM1, PCCA, PCF11, PCLAF, PCM1, PCMTD1, PCNA, PCSK7, PCYOX1, PDCD10, PDCD4, PDCL3, PDE3B, PDE4D, PDE4DIP, PDE5A, PDE8A, PDGFB, PDGFC, PDGFD, PDHB, PDIA4, PDZD11, PEA15, PECAM1, PELI1, PER1, PEX19, PFDN4, PFKFB3, PGM2L1, PGM3, PGRMC1, PHACTR2, PHACTR4, PHB1, PHC3, PHF11, PHF20L1, PHF6, PHTF1, PHYH, PI4K2B, PICALM, PIGC, PIGM, PIK3C2A, PIK3C2B, PIK3CG, PIK3R1, PIKFYVE, PIM1, PIP4K2A, PIP4P1, PITHD1, PITPNA, PITPNM2, PJA1, PKD1L3, PKHD1, PKNOX1, PKP4, PLA2G15, PLA2G4B, PLAC8, PLAGL2, PLAU, PLAUR, PLCB2, PLCB4, PLCG2, PLD1, PLEKHA5, PLEKHF2, PLEKHM2, PLEKHO2, PLK2, PLK3, PLPP2, PLSCR1, PMAIP1, PMM1, PNISR, PNKD, PNPT1, PNRC2, POGZ, POLA1, POLB, POLD3, POLDIP3, POLQ, POLR2B, POLR3D, POMP, POU2F1, PPA1, PPARG, PPAT, PPBP, PPFIBP1, PPIC, PPIG, PPIL1, PPIP5K2, PPM1D, PPP1R12A, PPP1R15B, PPP1R2, PPP1R8, PPP2CA, PPP2R2A, PPP2R2C, PPP2R3A, PPP2R3C, PPP2R5A, PPP2R5E, PPP4R2, PPP4R3B, PPP6C, PRCC, PRDX1, PRDX2, PRDX4, PRDX6, PRF1, PRKAB2, PRKAR1A, PRKAR2B, PRKCA, PRKCSH, PRMT6, PRNP, PROSER1, PRP4K, PRPF3, PRPF38B, PRPS2, PRXL2C, PSAT1, PSMA1, PSMA4, PSMA5, PSMB9, PSMC6, PSME2, PSME3IP1, PSMG2, PSPC1, PSTPIP1, PSTPIP2, PTBP2, PTBP3, PTEN, PTGDS, PTGES2, PTGR1, PTGR2, PTGS1, PTGS2, PTP4A1, PTP4A2, PTPN11, PTPN12, PTPN23, PTPN9, PTPRJ, PTTG1IP, PTX3, PUM2, PUM3, PURB, PXK, PXYLP1, PYCR3, PYGL, QKI, QPCT, QRSL1, QSOX2, QTMAN, R3HCC1L, R3HDM1, RAB11FIP2, RAB18, RAB21, RAB22A, RAB27A, RAB28, RAB38, RAB3GAP1, RAB3IP, RABEP1, RABGAP1, RABL3, RAD23B, RAD50, RAE1, RALBP1, RANBP2, RANBP9, RAP1A, RAP1B, RARRES1, RARS1, RASA2, RASAL2, RASSF2, RB1, RB1CC1, RBBP6, RBCK1, RBL2, RBM12, RBM17, RBM18, RBM22, RBM23, RBM26, RBM27, RBM6, RBM7, RBM8A, RBMX, RBPJ, RCAN3, RCHY1, RCL1, RCN2, RCOR3, RDH10, RDH11, RDH14, RDX, REEP3, REEP4, REEP5, REL, RELB, RELCH, REPS1, RFC3, RFX5, RGL1, RGS1, RHOF, RHOQ, RHOT1, RIC1, RICTOR, RINT1, RIOK2, RIOK3, RIPK2, RIPK3, RIPOR2, RLF, RLIM, RMDN2, RMP64, RNASE4, RNASE6, RNASEH2A, RNF115, RNF125, RNF130, RNF138, RNF139, RNF19A, RNF2, RNF216, RNF217, RNF38, RNGTT, ROCK1, ROCK2, RPAP2, RPE, RPL10, RPL14, RPL26L1, RPL34, RPP30, RPRD1A, RPS6KA3, RPS6KB1, RPSA, RPUSD3, RPUSD4, RRAGA, RRAGC, RRAGD, RRM1, RRP36, RRS1, RSF1, RSL24D1, RSPH3, RSPO1, RSU1, RTN3, RUBCN, RUFY3, RUNX1, RUNX2, RWDD3, RXYLT1, RYBP, S100A12, S100A8, S100PBP, SACM1L, SAFB, SAMD9, SAMHD1, SAMSN1, SARAF, SASS6, SATB1, SAV1, SAXO6, SBF2, SBNO1, SC5D, SCAF4, SCAMP1, SCAPER, SCARB1, SCARB2, SCCPDH, SCFD1, SCNM1, SCP2, SCYL3, SDE2, SEC16A, SEC23A, SEC23B, SEC23IP, SEC24A, SEC31A, SEC61A2, SEC62, SELENOF, SELENOI, SELENOO, SELL, SELPLG, SEMA3C, SENP1, SENP6, SEPTIN11, SERINC5, SERP1, SERPINA5, SERPINB2, SERPINE2, SESN1, SETD7, SETX, SF3B1, SFMBT1, SFR1, SFSWAP, SGK1, SGK3, SGMS1, SGO1, SGSH, SH2D3C, SH3GL1, SH3GLB1, SH3KBP1, SHCBP1, SHLD2, SHOC2, SHPK, SHPRH, SHQ1, SIAH2, SIRPA, SIRT5, SKA3, SKAP1, SKIL, SLAMF7, SLAMF8, SLC11A1, SLC11A2, SLC16A6, SLC18A2, SLC22A4, SLC23A2, SLC25A20, SLC25A24, SLC2A4RG, SLC2A9, SLC30A4, SLC30A6, SLC30A7, SLC30A9, SLC31A2, SLC33A1, SLC35A5, SLC39A1, SLC39A6, SLC39A8, SLC44A1, SLC4A1AP, SLC4A7, SLC66A3, SLC6A6, SLC7A3, SLC7A5, SLCO4A1, SLMAP, SMAD2, SMAD4, SMARCA1, SMARCA2, SMARCA4, SMARCA5, SMARCAL1, SMARCC1, SMARCC2, SMARCD1, SMC1A, SMC3, SMC4, SMG1, SMG6, SNAP25, SNAPC1, SNF8, SNIP1, SNRK, SNRNP27, SNRPN, SNW1, SNX10, SNX12, SNX13, SNX16, SNX18, SNX24, SNX25, SNX27, SNX3, SNX4, SOAT1, SOCS3, SOCS4, SOD1, SORL1, SORT1, SOS2, SPAG9, SPATA2, SPATS2L, SPCS2, SPIRE2, SPP1, SPPL2A, SPRY1, SQSTM1, SRCAP, SREK1, SRP9, SRPK1, SRRM1, SRSF1, SRSF10, SRSF11, SRSF3, SSB, SSR2, ST13, ST3GAL5, ST8SIA4, STAG1, STAM2, STAMBP, STAMBPL1, STARD3NL, STARD8, STAT1, STAT2, STAT3, STAT4, STAT5A, STAT5B, STAT6, STC1, STEAP3, STIP1, STK10, STK17A, STK24, STK38, STK38L, STK4, STX12, STX2, STX4, STYX, SUCLA2, SUCLG2, SUGP2, SUGT1, SULF2, SUMO1, SUN1, SUPT16H, SUPT20H, SUSD1, SUV39H1, SUV39H2, SYAP1, SYCP3, SYF2, SYK, SYNE1, SYNJ2BP, SYNM, TAB2, TACC1, TAF15, TAF1A, TAF1D, TAF2, TAF5L, TAF7, TAF9, TAF9B, TANK, TAOK1, TAOK3, TAP1, TAP2, TAPBP, TARBP1, TASL, TASOR, TASOR2, TAX1BP1, TBC1D1, TBC1D12, TBCB, TBCEL, TBK1, TBL1X, TBXAS1, TCEAL8, TCF19, TCF7L2, TCP1, TCP11L2, TDP2, TEK, TENT2, TERF2IP, TES, TESK1, TFAM, TFB2M, TFDP1, TFIP11, TGFB1, TGFB2, TGFB3, TGFBI, TGFBR1, TGFBR2, TGM2, THAP12, THBS1, THBS2, THEM4, THOC2, THOC3, THOC5, THOC6, THOC7, TIAM1, TICAM1, TIE1, TIMM23, TIMM50, TIMP1, TIMP2, TIMP3, TIMP4, TIRAP, TKT, TLE1, TLE3, TLE4, TLR1, TLR10, TLR2, TLR3, TLR4, TLR5, TLR6, TLR7, TLR8, TLR9, TM6SF1, TMBIM4, TMC6, TMCO1, TMED10, TMED5, TMEM131L, TMEM14A, TMEM164, TMEM183A, TMEM184C, TMEM243, TMEM258, TMEM260, TMEM43, TMEM50B, TMEM64, TMEM70, TMF1, TMOD3, TMPO, TMX1, TNF, TNFAIP2, TNFAIP3, TNFRSF18, TNFRSF1A, TNFRSF1B, TNFSF10, TNFSF13, TNFSF13B, TNFSF8, TNIP3, TNKS, TNPO3, TNRC6B, TOB1, TOB2, TOE1, TOP1, TOP2A, TOPBP1, TOR3A, TOX, TP53, TPD52L2, TPI1, TPM1, TPM3, TPR, TRADD, TRAF1, TRAF2, TRAF3, TRAF3IP3, TRAF4, TRAF5, TRAF6, TRAK2, TRAP1, TRAPPC2L, TRAPPC8, TREM1, TREM2, TRIB2, TRIM21, TRIM33, TRIM37, TRIM39, TRIP10, TRIP11, TRIP12, TRIP4, TRMO, TRPM6, TRPM7, TRPS1, TRRAP, TSFM, TSPAN14, TSPYL2, TSTD2, TTC39C, TTC4, TTC8, TTK, TUBE1, TUBGCP3, TUBGCP5, TUT4, TXN, TXNL1, TYROBP, TYW2, U2AF1L4, U2SURP, UBA3, UBAP1, UBE2D2, UBE2D3, UBE2D4, UBE2H, UBE2J1, UBE2Q2, UBE2R2, UBE2V2, UBE2W, UBE3A, UBE4A, UBFD1, UBL3, UBQLN2, UBR1, UBR3, UCHL5, UFL1, UGCG, UGT1A4, UIMC1, ULBP3, UMPS, UNC119, UNG, UPF2, UPRT, URI1, USF3, USO1, USP1, USP12, USP15, USP24, USP32, USP34, USP37, USP38, USP53, UTP14A, UTP15, UTP20, UTY, VAMP4, VANGL1, VCAM1, VCAN, VCP, VCPIP1, VEGFC, VEZF1, VGLL4, VIM, VIRMA, VPS13B, VPS13D, VPS36, VPS4B, VRK1, VWF, WAPL, WARS2, WASHC4, WASHC5, WBP11, WBP4, WDFY2, WDFY3, WDFY4, WDR26, WDR43, WDR47, WDR70, WDR91, WEE1, WIPI2, WLS, WNK1, WSB1, WTAP, WWC2, XCL1, XIAP, XPA, XPO1, XPO4, XPO7, XPR1, XRN1, XRN2, YEATS2, YIPF4, YME1L1, YTHDC2, YTHDF1, YTHDF2, YTHDF3, YWHAB, YWHAZ, YY1, ZBTB1, ZBTB10, ZBTB11, ZBTB24, ZBTB33, ZBTB44, ZBTB49, ZBTB9, ZC3H10, ZC3H11A, ZC3H6, ZCCHC14, ZCCHC17, ZDHHC13, ZDHHC17, ZEB2, ZFAND2A, ZFAND5, ZFP36L2, ZFX, ZFYVE16, ZFYVE26, ZKSCAN5, ZMYM2, ZMYM6, ZMYND11, ZMYND8, ZNF106, ZNF132, ZNF143, ZNF146, ZNF148, ZNF165, ZNF207, ZNF217, ZNF263, ZNF277, ZNF281, ZNF292, ZNF331, ZNF34, ZNF354A, ZNF354B, ZNF410, ZNF518A, ZNF565, ZNF606, ZNF608, ZNF624, ZNF638, ZNF639, ZNF644, ZNF652, ZNF655, ZNF667, ZNF668, ZNF692, ZNF711, ZNF75D, ZNF90, ZNHIT3, ZNHIT6, ZNRF2, ZRANB2, ZRANB3, ZRSR2, ZSCAN21, ZSWIM3, ZSWIM6
Column: 1471-2164-7-224-S1.xls-BoMP_microarray-Unnamed_6
Caption: ESTs and the remaining clones are currently unique to the BoMP library (Table 1 &**Additional file 1**)  Additional File 1Annotation of the BoMP microarray. An excel file of the annotation of the BoMP microarray is available as supplementary material and is also found on the Roslin Institute website [56]. Where possible the best human RefSeq hit has been listed for analysis purposes. Clones highlighted in blue denote those containing non-bovine sequences  Click here for file

Genes (58): ANXA5, BCL3, BIRC5, C5AR1, CAPG, CASP3, CASP7, CCL8, CD2, CD200R1, CD3G, CD40LG, CD63, CD80, CD86, CSF2, CSF2RA, CSNK2A1, CXCL8, FAS, FCGR1A, FCGR3B, ICAM3, IFNB1, IFNG, IGF1, IKBKB, IKBKG, IL12A, IL12B, IL13, IL15, IL1B, IL2, IL4, IL6, IRAK1, IRF2, ITGA6, ITGAV, ITGB1, ITGB3, MYD88, NFKB2, NOD1, PTGS2, SELPLG, SH3KBP1, STAT1, TGFB1, TGFB3, TGFBR2, TIMP2, TLR7, TLR8, TLR9, TNF, XCL1
Column: 1471-2164-7-224.nxml--Symbol
Caption: from the six Holstein-Friesians used to generate the aRNA for the microarray experiment (Table **8**)  Details of the qRT-PCR primers and ampliconsCD9CD44CD86CCL2CCR1C1RFN1IL6PRNPFOSC13orf8

Genes (11): C1R, CCL2, CCR1, CD44, CD86, CD9, CHAMP1, FN1, FOS, IL6, PRNP
Column: 1471-2164-7-224.nxml--Gene_Symbol
Caption: from the six Holstein-Friesians used to generate the aRNA for the microarray experiment (Table **8**)  Details of the qRT-PCR primers and ampliconsCD9CD44CD86CCL2CCR1C1RFN1IL6PRNPFOSC13orf8

Paper: PMC1590031
